Paper: PMC4486519
Source: Rummagene, which extracts columns of genes from supplementary tables. Genes are given as human symbols even where the study used another organism, and not in the table's order.

Column: nihms661887.pdf-0-Unnamed_0
Genes (10): CHRNB3, CHRNA3, CHRNB4, CHRNA4, CHRNA7, CHRNA6, CHRNA10, CHRNA9, CHRNA5, CHRNB2
